Source: Rummagene, which extracts columns of genes from supplementary tables. Genes are given as human symbols even where the study used another organism, and not in the table's order.

Genes (20): POU5F1, HOXB4, MKI67, OTX2, GFAP, GAD1, PAX6, NKX2-1, SIX3, FOXG1, RAX, PDGFRA, SOX17, SOX2, GAPDH, OLIG2, MBP, TOP2A, LHX2, LMX1B
Column: NIHMS1515988-supplement-Tables.docx-2-Gene
Caption: single cell suspension (n = 7 hiPS cell lines derived from 7 control subjects; **Supplementary Table 1**)

Paper: PMC6788758
